Source: Rummagene, which extracts columns of genes from supplementary tables. Genes are given as human symbols even where the study used another organism, and not in the table's order.

Genes (15): CD8A, CD19, KLRG1, FUT4, CXCR3, CD4, CCR7, ICOS, IL7R, CD14, PTPRC, CD68, CCR6, NCAM1, CD27
Column: mmc1.pdf-0-Target; mmc4.pdf-16-Target

Paper: PMC11869099
